Paper: PMC2980798
Source: Rummagene, which extracts columns of genes from supplementary tables. Genes are given as human symbols even where the study used another organism, and not in the table's order.

Column: v1.xml-Table_2-Symbol
Genes (37): ACACB, ANGPTL7, AZGP1, BCHE, BCL2A1, CCL18, CCL2, CCL3, CCL4, CH25H, CHI3L1, COL6A6, COL8A1, CXCL8, DHRS9, EPPK1, FKBP5, FLRT3, GPM6A, IL1RN, KCNIP2, KCNT2, LYZ, MMP9, NR4A3, PCSK6, PDK4, PTEN, PTPRZ1, PWWP3B, REEP1, SIX4, SLC27A2, SLC2A3, SPP1, TMEM255A, XG
